Source: Rummagene, which extracts columns of genes from supplementary tables. Genes are given as human symbols even where the study used another organism, and not in the table's order.

Genes (8): IL1B, IL13, IL5, IL4, IL6, TNF, IL2, IL10
Column: 1939-4551-2-9-201.nxml--Unnamed_0

Paper: PMC3650983
